Paper: PMC12744288
Source: Rummagene, which extracts columns of genes from supplementary tables. Genes are given as human symbols even where the study used another organism, and not in the table's order.

Column: mmc1.pdf-0-Gene
Genes (25): ACSL4, ARRDC4, ATP6AP1, BCLAF1, CDK2, CHMP2A, FDPS, GALNT7, IGBP1, JUNB, LEPROT, MGAT4B, NBPF11, PRP4K, PRPF19, RFC4, RPP25, SAAL1, SLC25A40, SPC24, SSR2, TMA16, TMEM138, VPS25, ZWILCH

Column: mmc1.pdf-0-Gene_1
Genes (25): C1GALT1, CENPC, COQ5, GIGYF2, HGH1, HTATSF1, KPNA6, LMAN2L, MAF1, MAK16, MAP2K2, MCM10, MTMR11, NCAM2, NUS1, PCBP2, PDS5A, PHC2, SPIDR, TMED5, TRNAU1AP, VMP1, WDR76, ZFY, ZMAT2
